Paper: PMC12461607
Gene lists read by software from the paper's tables and supplementary files (Rummagene). Names were converted to human gene symbols, whatever the organism studied; row order is not kept.

Column: CB-006-D5CB00103J-s001.xlsx-Table_S1-Gene_names
Genes (951): AARS1 AATF ABCB6 ABCE1 ABCF1 ACACA ACIN1 ACKR3 ACLY ACO2 ACP2 ACTB ACTG1 ACTN1 ACTN4 ADAM15 ADAM9 ADAR ADIPOR1 ADNP ADSS2 AFAP1 AHCY AHNAK AIFM3 AK2 AKAP1 AKAP7 AKR1B1 AKR1C2 ALDH1B1 ALDH3A2 ALDH9A1 ALDOA ALG1 ALPL ANGPTL6 ANKH ANKLE2 ANP32B ANP32E ANPEP ANTXR1 ANXA1 ANXA3 ANXA6 AP3B1 APEH APEX1 API5 APLP2 APP ARHGDIA ARL6IP4 ASAH1 ASNS ASPH ATG3 ATG9A ATL2 ATM ATP13A1 ATP13A3 ATP1A1 ATP1B1 ATP2A2 ATP2C1 ATP5F1A ATP5F1B ATP5PB ATP6V0A1 ATP7A ATXN10 ATXN2L AUP1 AXL B4GALT1 BCAP31 BCLAF1 BMP1 BMS1 BOP1 BRD3 BSG BST2 BTF3 BZW1 BZW2 C11orf98 C1QBP C2orf78 CACNA2D1 CALD1 CALR CALU CAND1 CANX CAPN2 CAPNS1 CAPRIN1 CAPZB CARD10 CAST CAT CAVIN1 CBX3 CCAR2 CCDC175 CCDC6 CCN1 CCN2 CCPG1 CCT2 CCT3 CCT4 CCT5 CCT6A CCT7 CCT8 CD109 CD151 CD44 CD46 CD55 CD59 CDC37 CDC42 CDC42BPA CDC5L CDCA7L CDH2 CDKN2A CDO1 CEP350 CFH CFL1 CHD1 CHD4 CHERP CHMP5 CHTOP CIAO1 CIAPIN1 CKAP4 CKB CLCC1 CLIC1 CLINT1 CLIP1 CLN5 CLNS1A CLPTM1 CLTC CLU CNBP CNDP2 CNN3 CNOT12 COBL COL12A1 COL3A1 COL4A1 COL4A2 COL5A1 COPA COPB1 COPB2 COPG1 COPS3 COX4I1 CPD CPS1 CPT1A CPVL CRIM1 CRLF1 CSDE1 CSE1L CSRP1 CTIF CTNNA1 CTPS1 CTR9 CTSA CTSB CTSC CTSD CTSZ CTTN CTTNBP2NL CXCR4 CYC1 DAG1 DAGLB DBN1 DBNL DCTN2 DDB1 DDX1 DDX17 DDX20 DDX21 DDX23 DDX27 DDX39A DDX39B DDX46 DDX5 DDX54 DEK DHCR7 DHX15 DHX36 DHX40 DHX9 DKC1 DLAT DNASE2 DNMT1 DNTTIP2 DPP7 DSC1 DSP DSTN DUT DYNC1H1 EBNA1BP2 EBP ECE1 ECH1 EDC4 EDIL3 EEF1D EEF1G EEF2 EFEMP1 EFTUD2 EGFR EIF2B5 EIF2S2 EIF3D EIF3G EIF3I EIF3L EIF4A1 EIF4B EIF4G1 EIF4G2 EIF5 EIF5B EMD ENO1 EPB41L2 EPPK1 EPRS1 ERC2 ERP29 ERP44 ETF1 EXOSC10 EZR FAF1 FAM120A FAM234A FARSA FASN FAU FBLN1 FBN1 FBXO38 FDFT1 FIP1L1 FKBP15 FKBP4 FLII FLNA FLNB FOLR1 FSCN1 FTH1 FTSJ3 FUBP3 FXR1 G3BP2 G6PD GAA GALNT1 GALNT2 GALNT7 GAPDH GARNL3 GART GCLM GCN1 GFPT1 GGH GLA GLB1 GLG1 GLT8D2 GNAS GNL3 GNS GOLGB1 GOLIM4 GOLM1 GOLM2 GOLPH3 GPATCH8 GPI GPR107 GRAMD1A GRN GRWD1 GSR GSTM3 GSTO1 GSTP1 GTF2F1 GTPBP4 GYS1 H1-5 H4C1 HADHA HCCS HDGF HDGFL2 HEXA HEXB HGSNAT HLA-A HM13 HMCN1 HMGB2 HMOX2 HNRNPD HNRNPF HNRNPH1 HNRNPH2 HNRNPH3 HNRNPK HNRNPL HNRNPM HNRNPR HNRNPU HNRNPUL1 HP1BP3 HS2ST1 HSP90AA1 HSP90AB1 HSP90B1 HSPA4 HSPA5 HSPA8 HSPA9 HSPB1 HSPD1 HSPG2 HSPH1 HTRA1 IARS1 IARS2 IDH2 IFI30 IFRD1 IGF2R IGFBP7 ILF2 ILF3 ILK IMMT IMPDH2 IPO11 IPO4 IPO5 IPO7 IPO9 IQGAP1 ITFG1 ITGA3 ITGA5 ITGB1 ITGB6 ITM2B ITPR1 ITPRID2 IWS1 JUP KANK2 KARS1 KCNK1 KDM1A KHDRBS1 KHSRP KIAA0319L KIF16B KIF5B KMT2C KPNA2 KPNA4 KPNB1 KPRP KRT18 KRT6B L1CAM LAMA5 LAMC1 LAMP1 LAPTM4A LARP1 LARP4 LARS1 LASP1 LBR LDHA LDHB LDLR LEO1 LETM1 LGALS1 LGALS3BP LGMN LIPA LMAN1 LMNA LMNB1 LPL LRP1 LRP8 LRRC47 LRRC59 LSM5 LTA4H LTV1 LUC7L3 M6PR MACROH2A1 MADD MAK16 MANBA MAOA MAOB MAP1B MAP4 MAP4K4 MAPK4 MAPRE1 MATR3 MCAM MCCC1 MCM2 MCM3 MCM5 MCM6 MDC1 MDH2 MET METAP2 MFAP1 MGAT5 MGST2 MRC2 MRPL35 MRTO4 MSH6 MSN MTA2 MTCH2 MTHFD1 MYBBP1A MYG1 MYH13 MYH14 MYH9 MYO1C MYOF NACA NAGA NAGLU NAGPA NAP1L1 NAP1L4 NCAPG NCAPH NCEH1 NCOA6 NCSTN NDC1 NDRG3 NDUFB10 NDUFS1 NEGR1 NES NEU1 NFIC NFXL1 NHERF1 NMD3 NMT1 NNT NOB1 NOC2L NOLC1 NONO NOP2 NOP56 NOTCH2 NPC1 NPC2 NPEPPS NPM1 NPM3 NPR3 NQO1 NRDC NSD1 NSUN2 NUCLEOLIN NUFIP2 NUMA1 NUP153 NUP155 NUP85 NUP88 ODR4 OGDH OSBP P3H1 P4HB PA2G4 PACC1 PAICS PALLD PARK7 PARP1 PBK PC PCBP1 PCCA PCDH7 PCNA PCOLCE PCYOX1 PDCD11 PDCD4 PDCD6IP PDE3A PDE4D PDGFRA PDHB PDIA3 PDIA4 PEG10 PELP1 PEPD PFKP PFN1 PGD PGK1 PGM1 PHB1 PHF10 PHF6 PHGDH PIKFYVE PKM PLA2G15 PLA2G4A PLAU PLAUR PLBD1 PLBD2 PLCE1 PLD3 PLEC PLOD1 PLP2 PLS3 PLXNB2 PNLIPRP1 PNN PODXL POP1 PPIA PPIG PPME1 PPP1R12A PPP2CA PPP2R1A PPP6R3 PPT1 PRCP PRDX1 PRDX2 PRDX3 PRDX4 PRDX5 PRDX6 PRKCSH PRKDC PRMT1 PRMT3 PRMT5 PRP4K PRPF19 PRPF38B PRPF40A PRRC2A PRSS56 PSAP PSEN1 PSIP1 PSMA1 PSMA3 PSMB3 PSMB7 PSMD1 PSMD11 PSMD2 PSMD3 PSMD4 PSMD5 PSMD8 PSME3 PTBP1 PTDSS1 PTGES2 PTGES3 PTGFRN PTPRF PTPRJ PTRH2 PTTG1IP PUF60 PWP2 PYGL QSOX2 RAB14 RAB1B RAB7A RACK1 RAN RANBP2 RANBP3 RANGAP1 RAP1GAP2 RARS1 RBBP6 RBM10 RBM25 RBM39 RCC1 RCC2 RDX REPIN1 REPS1 REXO2 RIC8A RMND1 RNASET2 RNF114 RNH1 RNPEP ROCK2 RPL10 RPL11 RPL12 RPL13 RPL14 RPL15 RPL18 RPL18A RPL19 RPL21 RPL22 RPL23 RPL23A RPL24 RPL27 RPL27A RPL28 RPL29 RPL3 RPL30 RPL31 RPL32 RPL34 RPL35 RPL36 RPL4 RPL5 RPL6 RPL7 RPL7A RPL8 RPL9 RPLP2 RPN1 RPS11 RPS12 RPS14 RPS17 RPS19 RPS2 RPS20 RPS23 RPS25 RPS3 RPS3A RPS4X RPS5 RPS6 RPS8 RPS9 RPSA RRM1 RRM2 RRP12 RRP1B RSRC1 RSRC2 RTF1 RTN3 RTN4 RUVBL1 RYK S100A4 S100A9 SCAF1 SCAMP3 SCARB2 SCEL SCPEP1 SDHA SEC23B SEC61A1 SEMA3C SERBP1 SERPINB6 SERPINH1 SF1 SF3A1 SF3A3 SF3B1 SF3B2 SF3B3 SFN SFPQ SGSH SHROOM3 SIAE SIGMAR1 SLC16A1 SLC16A3 SLC1A5 SLC25A10 SLC25A11 SLC25A20 SLC25A6 SLC27A4 SLC29A1 SLC2A1 SLC2A13 SLC30A1 SLC30A7 SLC34A3 SLC35B2 SLC35F6 SLC38A2 SLC38A5 SLC39A10 SLC39A14 SLC3A2 SLC43A3 SLC7A11 SLC7A5 SLC9A6 SMC3 SMG7 SMOC1 SMPD1 SMPDL3A SMR3B SMU1 SMYD4 SND1 SNRNP200 SNRNP70 SNRPD2 SON SORL1 SPART SPNS1 SPTAN1 SPTBN1 SQSTM1 SRD5A3 SREK1IP1 SRM SRRM1 SRRM2 SRRT SRSF1 SRSF11 SRSF2 SRSF3 SRSF5 SRSF6 SSRP1 STAG2 STARD3NL STIP1 STK24 STOM STRAP STT3A STT3B STX10 SUB1 SUMO1 SUMO2 SUPT16H SUPT5H SUPT6H SYNCRIP SYNGR2 TARS1 TBC1D1 TBC1D4 TBL3 TCIRG1 TCOF1 TCP1 TES TFRC TGFBI TGFBR3 TGOLN2 THOP1 THRAP3 THUMPD3 TIMM17A TIMP2 TJP1 TKT TLN1 TM4SF1 TM9SF2 TM9SF3 TM9SF4 TMED10 TMED9 TMEM106B TMEM115 TMEM160 TMEM165 TMEM259 TMEM263 TMEM87A TMPO TMT1A TMX1 TNPO1 TNPO3 TOMM22 TOMM40 TOP1 TOP2A TOP2B TOPORS TP53BP1 TPBG TPI1 TPM3 TPM4 TPP1 TPR TRA2B TRAM1 TRIM25 TRIM28 TRIP13 TRIP6 TSPAN3 TSPAN6 TSR1 TUBA4A TUBB TUBB3 TUBB6 TUBB8 TUFM TXN TXNDC5 TXNL1 TXNRD1 U2AF1 U2AF2 UBA1 UBA6 UBAP2L UBE2O UBR4 UBTF UBXN7 UGDH UNC13D UNC45A UQCRC1 UQCRC2 UQCRQ USO1 USP15 USP5 VAPA VARS1 VCL VCP VDAC1 VDAC2 VDAC3 VIM VKORC1 VN1R5 VPS35 VTA1 VWA5A WDR1 WLS XAB2 XPO1 XPOT XRCC5 XRCC6 YBX1 YIPF6 YTHDC1 YWHAB YWHAE YWHAG YWHAQ YWHAZ ZC3H18 ZC3H4 ZC3HAV1 ZMPSTE24 ZNF326 ZNF622 ZNF727 ZRANB2 ZYX

Column: CB-006-D5CB00103J-s001.xlsx-Table_S3-Gene_names
Genes (162): ACKR3 ACP2 ADAM15 ADAM9 ALPL ANKH ANPEP ANTXR1 APLP2 APP ASAH1 ATG9A ATP1B1 ATP2C1 ATP6V0A1 AXL B4GALT1 BMP1 BSG BST2 CACNA2D1 CALU CCDC175 CCN2 CD44 CD46 CD55 CD59 CDC42BPA CFH CLN5 CLU COL12A1 COL3A1 COL4A1 COL5A1 CPD CRIM1 CTSA CTSB CTSC CTSZ CXCR4 DAG1 DAGLB DNASE2 DPP7 ECE1 EDIL3 EFEMP1 EGFR FAM234A FBLN1 FBN1 FOLR1 FTH1 GAA GALNT1 GALNT2 GALNT7 GLA GLG1 GNS GRN HEXA HEXB HGSNAT HLA-A HNRNPUL1 HS2ST1 HSPG2 IFI30 IGF2R IGFBP7 ITFG1 ITGA3 ITGA5 ITGB1 ITGB6 ITM2B KIAA0319L KMT2C L1CAM LAMC1 LAMP1 LDLR LGALS3BP LGMN LIPA LPL LRP1 LRP8 M6PR MANBA MCAM MRC2 NAGA NAGLU NAGPA NCSTN NEGR1 NEU1 NOTCH2 NPC1 NPC2 NPR3 PACC1 PCDH7 PCOLCE PLA2G15 PLAUR PLBD1 PLBD2 PLD3 PLOD1 PLXNB2 PODXL PPT1 PRDX4 PRKCSH PSAP PSMA1 PTGFRN PTPRF REXO2 RNASET2 SCARB2 SCPEP1 SEMA3C SGSH SIAE SLC1A5 SLC35F6 SLC38A2 SLC38A5 SLC39A10 SLC3A2 SLC7A11 SMOC1 SMPD1 SMPDL3A SNRPD2 SORL1 SPNS1 SQSTM1 STOM TCIRG1 TFRC TGFBI TGOLN2 TIMP2 TM4SF1 TM9SF2 TM9SF3 TM9SF4 TMEM106B TMEM165 TMEM87A TSPAN3 TSPAN6 TXNDC5 YIPF6

Column: CB-006-D5CB00103J-s001.xlsx-Table_S4-Gene_names
Genes (178): AATF ABCF1 ACIN1 ADNP ANP32B ANP32E BCLAF1 BMS1 BRD3 BZW1 BZW2 C1QBP CAND1 CAVIN1 CDCA7L CHD4 CHERP CIAO1 CNN3 COPB2 CTPS1 CTTNBP2NL DBN1 DBNL DDX20 DEK DNTTIP2 EBNA1BP2 EEF1D EFTUD2 EIF2S2 EIF3D EIF4G1 EIF4G2 EIF5 EIF5B EMD EPB41L2 FAF1 FARSA FAU G3BP2 GOLGB1 GRAMD1A GRWD1 GSTO1 GTF2F1 GYS1 HDGF HDGFL2 HMGB2 HNRNPU HP1BP3 HSP90AA1 HSP90AB1 IARS2 IFRD1 IPO4 IPO5 IPO7 IPO9 ITPRID2 IWS1 KARS1 KPNA2 KPNB1 LARP1 LARS1 LEO1 LMNB1 LTV1 MACROH2A1 MADD MAP1B MAP4K4 MAPRE1 MCM2 MDC1 MFAP1 MRTO4 MYBBP1A MYH9 NACA NAP1L1 NES NHERF1 NMD3 NMT1 NOC2L NOP2 NOP56 NPEPPS NPM1 NRDC NUP88 ODR4 PA2G4 PDE3A PDE4D PLA2G4A PNN POP1 PPIG PPP1R12A PPP6R3 PRMT1 PSMA3 PSMD2 PTGES2 PTGES3 RANBP3 RANGAP1 RBBP6 RBM10 RBM25 RDX RPL10 RPL11 RPL18A RPL22 RPL23A RPL4 RPL5 RPL8 RPLP2 RPS11 RPS17 RPS19 RPSA RTF1 RTN4 SERBP1 SF3A1 SF3A3 SF3B2 SIGMAR1 SMU1 SNRNP200 SPTBN1 SREK1IP1 SRM SRRM1 SRSF1 SRSF11 SRSF2 SRSF5 SRSF6 SSRP1 STAG2 STK24 SUB1 SUMO1 SUMO2 SUPT16H SUPT6H TBC1D4 TBL3 TCOF1 TNPO1 TP53BP1 TRA2B TUBA4A TUBB TUBB3 TUBB6 TUBB8 TXNL1 UBA6 UBE2O UBXN7 USP15 VCP VIM YBX1 YTHDC1 ZC3H18 ZNF622 ZRANB2

Column: CB-006-D5CB00103J-s001.xlsx-Table_S5-Gene_Names
Genes (190): AAMP ACP2 ACTN1 ACTN4 AHNAK ALDH1B1 ANXA2 ANXA3 API5 BASP1 BSG BST2 BTF3 BTF3L4 BZW1 C1QBP C5orf15 CAPRIN1 CCT2 CCT5 CD55 CDC42 CFL1 CIAO1 CLIC1 CLN5 CLU CNBP CRIM1 CRK CSE1L CSRP1 CTSB CTSD CTSZ DARS1 DDOST DNAJA1 DYNC1I2 EDIL3 EEF1G EEF2 EIF2S1 EIF3I EIF4B EIF5 EIF5A EIF6 ENO1 FBLN1 FKBP4 FLNA FLNB G3BP1 G6PD GALNT2 GAPDH GLA GLT8D2 GOLGB1 GOLIM4 GOLM1 HARS1 HDGF HEXA HEXB HLA-B HMGB1 HMGB2 HMGB3 HNRNPC HPRT1 HSP90AA1 HSP90AB1 HSP90B1 HSPA5 HSPA8 HSPD1 HTRA1 IARS1 IFRD2 IGF2R ILF2 IPO4 IPO5 IPO7 IPO8 ITGA5 ITGB1 KPNA2 KPNA4 KPNB1 KRT18 L1CAM LARS1 LASP1 LGALS3BP LGMN LRRC59 M6PR MAPRE1 MARCKS MCAM MCM6 MSN MYH9 NAA40 NAP1L1 NAP1L4 NEGR1 NPM1 ODR4 OLA1 P4HB PA2G4 PAWR PDIA4 PDS5A PEG10 PELO PHF14 PITHD1 PKM PLEC PODXL PPIA PPME1 PPT1 PREPL PRKDC PSME3 PUF60 RANBP2 RANGAP1 RAP1GDS1 RNASET2 RNPEP RPL10 RPL15 RPL19 RPL21 RPL22 RPL23A RPL31 RPL4 RPL5 RPL6 RPN2 RPS13 RPS18 RPS20 RPS23 RPS3 RPS3A RPS6 RPS8 RPS9 RPSA RTN4 SARS2 SERBP1 SET SLC3A2 SLC7A5 SMYD2 SNRNP70 SNRPF SPTBN1 SQSTM1 SRM STMN1 TFRC TGFBI TGOLN2 TIMP2 TNPO1 TOMM20 TOMM22 TUBA1C TUBB TUBB4B TUFM VCP VIM XRCC5 XRCC6 YBX1 YWHAE YWHAQ YWHAZ

Column: CB-006-D5CB00103J-s002.pdf-2-CAND1
Genes (14): CHD4 COPB2 DEK EFTUD2 EIF3D HNRNPU HNRNPUL2 HP1BP3 HSP90AA1 HSP90AB1 IARS2 IPO5 IPO7 KARS1

Column: CB-006-D5CB00103J-s002.pdf-2-KPNB1
Genes (16): LARS1 LMNB1 MCM2 MDC1 MYBBP1A NOC2L NOP2 NOP56 NPEPPS NPM1 NUCLEOLIN PA2G4 PDIA4 RPL18A RPL4 RPL5

Column: CB-006-D5CB00103J-s002.pdf-2-RPLP0_RPLP0P6
Genes (13): SF3B2 SMU1 SNRNP200 SPTBN1 SRSF1 SRSF6 TCOF1 THRAP3 TNPO1 TUBB TUBB3 TUBB6 VCP
